Source: Rummagene, which extracts columns of genes from supplementary tables. Genes are given as human symbols even where the study used another organism, and not in the table's order.

Genes (5): ELK4, ELF1, ZNF217, YY1, NR2F2
Column: 12933_2024_2458_MOESM12_ESM.pdf-0-Unnamed_0

Genes (8): NFKB1, RUNX1, BCL6, ETS1, REL, NFE2L2, ZEB2, IRF9
Column: 12933_2024_2458_MOESM12_ESM.pdf-0-Unnamed_4

Genes (8): BHLHE40, BACH1, NR1H2, RUNX2, MYC, NR3C1, KDM5B, TWIST1
Column: 12933_2024_2458_MOESM12_ESM.pdf-0-Unnamed_9

Genes (87): VDR, AHR, ELK1, STAT1, IRF1, FOXO1, ATM, VHL, ATF4, NR1H4, ZFP36, ELF3, PAX5, NCOR1, PARP1, ERG, IKBKB, REL, CEBPD, EP300, POU2F1, SP3, TP53, HSF1, BCL6, ZNF300, DDIT3, AR, JUND, GATA1, MITF, MYB, NFKB1, HOXA9, FLI1, FOXO3, CIITA, XBP1, TWIST2, SRF, PPARD, NR4A1, SREBF1, YY1, FOS, APEX1, MYCN, MYC, CREB1, PPARG, PPARA, BRCA1, STAT3, TWIST1, CEBPA, RUNX3, NFIL3, JUN, SIRT1, SP1, RARA, STAT6, CDX2, CEBPB, NFKBIA, HDAC2, DNMT1, NR1I2, DNMT3A, ETS1, GLI1, ETV4, HIF1A, NFE2L2, WT1, RELA, ATF2, KLF4, E2F1, TFAP2A, EZH2, POU5F1, HDAC1, USF1, EGR1, MYBL2, TCF4
Column: 12933_2024_2458_MOESM14_ESM.xlsx-Table_S3-Table_S3_TRRUST_result

Genes (50): FTH1, LYZ, MSR1, MMP7, CHI3L1, LAPTM5, CTSL, CTSD, CTSB, FN1, IBSP, CTSZ, PLAUR, SAT1, FCER1G, MMP11, CTSS, TMSB10, C1QB, APOC1, CD68, SPP1, HEXB, FTL, C1QC, CD14, C1QA, PLD3, TYROBP, CAPG, CSTB, SCD, APOE, MMP9, POSTN, IFI30, TIMP1, GPNMB, LGMN, FABP5, S100A11, PSAP, COMP, ITGB2, NPC2, GRN, LIPA, ACP5, SRGN, CD163
Column: 12933_2024_2458_MOESM14_ESM.xlsx-Table_S4-Unnamed_1; 12933_2024_2458_MOESM14_ESM.xlsx-Table_S4-Unnamed_8

Genes (56): ATF4, IRF9, FOSL1, TWIST1, NFE2L2, NFKB1, EBF1, XBP1, TCF4, RELB, IRF1, ETS1, AHR, NR2F1, ZKSCAN1, ZNF217, MAFF, BHLHE40, MYC, ZBTB33, SOX9, BACH1, EPAS1, ETS2, IRF3, REL, AR, NFE2L1, YY1, NFKB2, BCL6, MXI1, NR1H2, RELA, RUNX2, SNAI2, ZBTB11, NR3C1, NR2F2, ELF1, KLF5, ARID3A, TFDP1, TEAD1, KLF9, ELK1, ELK4, HIF1A, ERG, TF, RUNX1, BACH2, ZEB2, CREM, ATF3, KDM5B
Column: 12933_2024_2458_MOESM14_ESM.xlsx-Table_S9-Table_S9_Correlation_between_transcription_factors_and_phenotypic_transition_trends_in_smooth_muscle_cells

Genes (303): PFKP, ADCY7, NAGK, LTC4S, PGK1, ALDH2, NME7, ATP5PD, IDH3A, NDUFV1, COX7C, AMPD3, FDFT1, HMGCR, GAD1, PAFAH1B1, SAT1, MMAB, ATP6V0C, SQLE, POLR2L, DGKD, NDUFB1, PDE4B, GPX4, PIK3C2A, RPN2, SDHA, TKT, MT-CO1, MAN2B1, ATP5F1A, UGDH, APRT, PLPP3, CYP51A1, LCLAT1, GAPDH, FUCA1, UQCRB, OXCT1, ST3GAL1, DSE, FPGS, ALDOA, PYGB, HACD2, LDHA, COX7A2L, UQCR11, HEXB, NDUFA2, DCXR, ADH1C, PTGDS, NDUFS2, LIPA, EPHX1, PTDSS2, MAT2A, PYGM, MGLL, POLR2K, PGAM1, HK3, DHRS3, ADI1, ADH1B, RPN1, MT-CO2, PFKL, GRHPR, GPI, ACAT1, POLR3C, GMDS, NAMPT, ATP5F1D, LCMT1, NDUFB10, POLR2I, ATP5MC2, PGD, SUCLG2, ALDH1B1, PAFAH1B3, GAMT, UGP2, FADS2, PYGL, PCYT2, CKB, MTHFR, GLUL, GFPT2, AGA, LPCAT4, LTA4H, TCIRG1, GPX3, INMT, ENO1, SETD7, ST6GALNAC6, SDS, B4GALT2, ALG9, PKM, TYMP, ATP6V1F, GBE1, COX7B, UQCRFS1, ATP5MC1, NDUFB9, ODC1, HMGCS1, PRDX6, ITPK1, MAN1A1, RDH5, MT-ATP6, LIPG, ATP5F1C, UQCRC1, FUT6, GLS, LAP3, ACP1, PIP4K2B, ANPEP, PNP, MAN1A2, SOAT1, DHCR24, NDUFA3, IMPDH2, ACP2, PGLS, IDS, TXNRD2, COX5B, ATP5F1B, NME2, CA12, EHMT1, COX8A, CA2, ASS1, PTGS2, ACAT2, HMGCL, SDHB, ATP5MG, PHPT1, NPL, COXFA4L2, NME1, MGST3, ST3GAL6, PTEN, SRM, UQCRQ, FMO3, STS, HADHA, NDUFA5, PLA2G15, NDUFA6, DBT, MT-ND4L, ATP5PO, GNS, NDUFA11, PDE5A, NDUFS4, FBP1, CYP27A1, SCP2, MGAT4A, AOC3, DUT, ADA, NDUFB7, GUK1, ASAH1, NME3, B4GALT1, NDUFB8, ATP6V0B, GUCY1B1, GGT5, ATP6AP1, CMPK1, CYP1B1, NEU1, ACP5, ALOX5, ACOT2, SCD, NDUFC1, MOGS, LPL, ENGASE, MGAT1, GSTP1, MIF, P4HA1, NME4, GSTO1, GAA, MTHFS, MT-ND3, TXNRD1, CES1, ATP6V1G1, ADCY4, LDHB, MGST1, CHST1, MT-CO3, SMS, CYC1, ATP6V0D1, NDUFS5, MT-ND5, IDI1, IL4I1, ADH5, HNMT, UQCR10, HMOX1, MTHFD2, POLR3K, UXS1, CHKB, IDH1, FADS1, UPP1, NDUFS6, CYB5R3, FDPS, PLA2G2A, DPM3, AKR1B1, PPA1, COX7A1, ACLY, UAP1, PAICS, FTH1, POLD4, AGPAT1, HEXA, MSMO1, PLA2G7, CP, PTGIS, NDUFB2, MAOA, HSD11B1, MT-ND2, TBXAS1, COX6A1, PHGDH, COXFA4, HYAL2, AKR1A1, COX7A2, IPPK, GUCY1A1, INPP5B, NNMT, ADCY3, COX6B1, COX4I1, MVD, SETDB2, MT-ATP8, STT3B, ST6GAL1, AASS, ATP5F1E, NDUFS8, COX5A, CHSY1, PDE4D, NANS, ALDH3A2, PLPP1, COX6C, ATP5PF, HK2, DHCR7, B3GAT3, AOX1, BCAT1, NNT, AK2, IMPDH1, AGPAT2, HPSE, TECR
Column: 12933_2024_2458_MOESM14_ESM.xlsx-Table_S11-Unnamed_6

Paper: PMC11471023
